Source: Rummagene, which extracts columns of genes from supplementary tables. Genes are given as human symbols even where the study used another organism, and not in the table's order.

Genes (9): IL6, IL2, IL13, IL4, IL18, IL10, IL5, IL27, IL17A
Column: 1742-2094-6-14.nxml--Cytokines
Caption: Levels of 29 analytes including cytokines, chemokines, growth factors and matrix metalloproteinases (Table **1**)  List of analytes including cytokines, chemokines, growth factor and matrix metalloproteinases measured by multiplex arrayTGFβMatrixMetalloproteinasesMMP-2MMP-3MMP-9

Paper: PMC2689857
